Paper: PMC9297641 (part 21 of 92)
Source: Rummagene, which extracts columns of genes from supplementary tables. Genes are given as human symbols even where the study used another organism, and not in the table's order.

Column: 12920_2022_1306_MOESM3_ESM.xlsx-GO_gene_sets_used_in_the_GSEA-Unnamed_56
Caption: Additional file 3. GO and KEGG gene sets used in the GSEA
Genes (2017): DEAF1, ALKBH8, DPH1, HDAC10, JAG1, KREMEN1, TMEM67, DCUN1D3, PLCG2, NAGLU, MAP6D1, GDF5, NHERF1, AMPD3, TIE1, POLR2F, XYLT1, TAF4B, RANGAP1, PYCARD, PDGFRB, CFB, SUPT3H, RFK, TTN, MEN1, ABCD1, RPS6, PHF6, FKBP1A, UBR2, MPO, CD200, CNOT6, TNPO3, CLEC4C, CHSY1, TSEN2, PAX2, ANAPC1, ASL, PHF23, GGH, CCL5, CNOT10, TNXB, IMPA1, AGPAT5, PSMD7, PARD3, SLC9A1, EOMES, CKAP5, SCPEP1, FRG1, HLA-B, CHRNB1, RPS15A, CRMP1, DCTN1, VAC14, ABCD2, PLCG1, FBN1, UCN, FBXO5, BCR, FKBP4, STAU1, NEU1, CHUK, FKBP1B, AIF1, FRZB, POMT2, PSMD9, TNIP2, SNX10, YES1, SNAP25, SMARCAD1, RSPO3, ADM, PRPF31, PIN1, CDKL5, NMT1, SART3, TRIM33, TAF6, MAD1L1, PRELID2, SDK2, GLI3, ADCK1, PNKP, ARHGAP4, ZMYND8, ALOX12, ATP6V1A, STOX1, NPLOC4, BET1L, PTPRR, FPR1, ZSWIM6, EVC2, TARDBP, POU2AF1, ZBTB7A, NCBP2, MFN2, PDE4D, RPL38, FLT3LG, DHX37, HIRA, CLDN18, MICAL1, DDO, ACOX1, OGT, VDR, PSMB6, TXNL4A, RET, SMS, ERBB3, FAH, THBS1, STT3B, CEP55, PPP2R3C, ZNF639, WNT3, ARRB1, LDLR, CDC25B, SOX10, FOXC1, SLC2A14, CACNA1A, IL7R, CALR, RNASE4, HRH4, SIRT1, TCL1A, NAB2, TLR2, RPL37, MAPT, PEX10, SLAMF8, POLR1D, KCNJ1, DDT, ACSS1, SURF4, TSPAN13, COLQ, RBM23, ADAMTS4, HSPA1B, SCN4B, POLE, RHOBTB2, EIF5B, SLC4A11, SCARB2, ARHGEF7, MMAA, GPC4, NDUFB11, PPP2R3A, TSEN54, HAAO, PEPD, GPC3, PSMD10, ANXA6, ALOX15, SERPINH1, LHX6, APC, CIB2, ADORA2A, AZU1, RPL36A, PRLR, CRABP2, AMOT, HBG1, TGFBR1, CD28, ITPR2, KALRN, ECT2, DDX1, GAN, BCL10, GRB2, PSAT1, PGLYRP1, RNF6, PEBP1, CFH, ULBP3, SLC22A1, PIK3R4, ARID5B, MPDU1, DDX6, IRF5, ITSN2, MBTPS2, KCNG2, SLC5A5, LIMA1, FCGR3A, TXNDC8, SLC9A3, RPA2, PAK2, HRAS, CLCNKB, CBR4, RGN, TWSG1, PHACTR4, TMED7, PCDHA7, AHI1, HLA-DRA, ENO2, GPR3, ACACB, SRP54, OR6C3, ABCB1, DYNC2H1, RBBP8, DPP4, PIK3CA, IGF1R, ADRA1A, P2RY1, PKP2, ENPP2, NUMA1, TSPAN7, FBXO7, CD177, TTLL12, PEX7, CHD1, CNOT4, RPA4, COL2A1, ELOVL2, AP1S2, CLEC14A, HSD17B4, FBXO22, MGMT, AP3D1, STAT5B, RPS29, MRPL10, BOK, PODXL, PURA, RPL21, SRF, MYOC, EPHX2, SGTB, UVRAG, PHF1, ALDH6A1, NEB, EDARADD, DHCR24, EDNRB, DMPK, AQP2, VPS18, RPL5, IFT80, INSIG1, PKLR, ABCB11, TOR1A, TGFA, SARS2, BRF1, TSLP, CAV1, MAN2B1, GNPTAB, NDN, MSR1, CUL3, LIMS1, SUMO1, EXO1, ITPKA, UNC13D, MMP14, EXOSC2, RCHY1, GRM4, ATF2, PDHA1, GSC, HAPLN3, KCNJ8, PLA2G10, MTA1, SLC25A11, POLD1, NEDD1, AMELY, PRKDC, FHL1, GNB5, BECN1, POLR3H, PTK6, SLC30A10, ATP6V1B1, SERPING1, DACT1, AK3, PRDX5, RPS3, TBCD, GABRD, ZNF513, PTPRO, EEF1E1, GYS1, KCNMA1, SCNN1G, IAPP, EP300, B3GALNT2, AMIGO1, EGR2, IL26, RAD23B, NUSAP1, DAB2, LRPAP1, CDH2, CCNA2, DSP, RAB4A, PPP1R13B, NEK1, EPB41, SMARCD3, CDT1, FLI1, MEF2C, IL10RB, E2F4, CHD4, PACS2, CHCHD4, CHD7, DST, AGL, TGIF1, GABRA2, ZNF304, CCKAR, LTC4S, RPS6KB1, TGM1, PTK2, KRTAP13-1, GM2A, CHST3, PPP3R1, CD44, BDNF, GTF2F2, GPR101, HCLS1, B4GALT5, VPS4B, ATP2A3, EZH2, LAMB3, DNAJB13, P4HB, NR3C2, WNT6, BBS2, ITGA2B, SNX14, PEX13, PSMA2, RING1, FMOD, EPB41L1, PSMD2, MLC1, KCTD17, ACAT2, CRELD1, JAM2, WDFY3, HERPUD1, EXTL2, DNAJA4, PRKAR1A, ALOX5, ZNF205, TFAP2A, MTPN, TMBIM4, CHMP4C, PNPLA8, VPS13A, CLDN1, ABHD12, SLC2A1, CYP1A1, RAB18, PSD3, CACNG5, LBR, SPTBN4, INPPL1, POLG, HEY2, TNFRSF1B, SLC15A3, PLOD2, OASL, COL9A1, CD80, PMAIP1, HIF1A, SLC39A13, SMPD1, RAF1, ROCK2, TBXA2R, PICALM, C12orf57, BDKRB2, KCNS1, PSMF1, FREM2, AIRE, TMBIM1, FYN, CBS, SLC4A5, PRMT1, GDPD2, PSMA7, ITGB3, DDX21, DICER1, PPP3CB, MAX, PPT1, ATP8B1, AMN, LSM14A, PNPLA2, LAG3, GPC6, XYLT2, ZNF580, SGCB, MPP7, SERPINB1, HLA-DRB5, CD320, SASH1, FIS1, AKR1C3, RUNX2, GRIN1, NFKBIA, ACTA2, PSMD11, BMPR1A, IL2RG, PTPN11, LMNB2, NDUFS2, YTHDC1, LAMP1, SOCS5, POFUT2, IL12RB1, PDGFB, TOX, GDF15, DNMT3A, BUB1, MCTP2, TRIM35, PRKACA, BTK, HBA1, LARS2, CTLA4, SHB, TBK1, QKI, PIM3, MCM8, DCN, UBE2D1, SRD5A1, LAMA1, CLPB, CYFIP1, CHMP5, EHMT1, RFC1, PDCD5, PRKCI, FDFT1, MAP3K12, VWF, ACTB, USP4, NR1H2, SURF1, GJB3, TMEM107, DSCAM, IRF6, TRH, CSNK2A1, PTK7, MPV17, FLNB, HOXD13, ITGB2, SVIL, PCGF1, ERLIN2, GNAS, MUSK, ATP8A2, VIL1, ALG9, NLGN1, XPA, WNT7A, RORA, MAP1LC3C, NEIL1, FASN, IGFBP3, BMP7, SMARCB1, TRIM54, GPR161, ERCC4, ANXA11, SIX4, MYH7, PCYT1A, LATS2, ERCC2, FCER1G, CDC37L1, YWHAG, BMP6, CTSS, QDPR, GNG11, GABRA6, VPS16, GMPR2, CPNE9, ZDHHC9, POLR3A, FTSJ1, EIF4G2, RELA, REN, MTO1, COPZ1, SETD4, GNE, GOT2, HOXA9, ATR, CLTCL1, CAPZB, FABP1, FUT7, TERT, SLC6A4, GPR137, GBA1, NLRP1, FGFR3, SYNJ1, ACACA, ZBTB20, POLR2A, SYT3, INPP5E, RAB11FIP5, RTN4RL2, HELB, HNF4A, DAG1, SACS, IMMP1L, IFT57, NEK8, SCARF1, HLA-A, PCSK5, DPM1, AGPAT2, PKHD1, SLC25A13, ZMYND10, IL16, NAV2, RYR1, ATM, WT1, C4A, COL10A1, UBIAD1, PDCL3, ABCC2, BAZ1B, USP22, CSF1R, DOCK6, SMYD2, PPP1R3B, POLR1B, XPO7, DTNBP1, RUSC2, HSPA14, FBXL7, PTPN3, POLR2H, ATP6V1D, MPZ, PIK3R5, CHCHD3, INSR, PFN2, TAOK1, CRB1, PRPS2, ZDHHC13, COG4, GTF2H3, EXOSC7, MAPK1, SMARCA4, HLA-DRB1, AKT1, SEC61A1, PLXNB2, ISCU, HMBS, TMUB2, SLC6A9, COQ2, TTC12, SULT1E1, TWIST1, SMCHD1, GNGT1, WNK3, TGFB3, CDK5RAP1, PEX26, FLCN, SDHA, GFI1, GLYATL1, GSTM4, PIGH, PTPRJ, EML3, UBE2D3, PPP3CA, PPBP, TNFSF15, SLC37A1, LETM2, DBF4B, ABCC6, SOCS7, RAB11A, EGF, PLXNA2, HTR2A, GAD2, PCK2, PIWIL1, FUCA1, EIF2S3, P2RX1, ATP2B1, FRAS1, COX6C, ARC, PPP2R5D, LIMK1, RARA, OIP5, ACOX2, ACTN4, PSMD4, CLIC3, TBC1D24, GALC, BBS4, SYNPO2, PSMB8, TRERF1, FBXO31, NOS3, SLC11A2, RAC1, PKD1, PLTP, SLC44A4, COQ6, RRM2B, SORBS2, SNRPF, AKAP9, ADIPOQ, RANBP2, HFE, SPARC, MSH2, TGFB1, HDAC2, CTNNA2, MGST2, IL18BP, TNKS2, FXN, ABCA2, DVL1, DET1, TNFRSF1A, DHX16, BRCA2, SMARCE1, PROK2, DOCK8, MAF, TIPARP, NNT, MN1, PLCE1, PAQR3, PLA2G3, CEP57, PHB1, MDM2, CCDC63, TNPO1, SLCO3A1, ELOVL6, RPS28, BCL3, HSPA1A, SETX, ACSL3, HINT1, BCL2L12, BLM, LGALS1, SLC39A4, PKN2, APRT, ACTL6A, P2RY2, FER, KRTAP5-11, MAPK10, GSTZ1, SCD, TIMM8A, HMGA1, EIF2AK2, OBSL1, ABHD5, NUP133, KCNMB3, XRCC4, DTX1, CSNK1E, PAK1, ST3GAL3, EXOSC4, KCNIP2, IGFBP5, ACSL5, MCPH1, BMP2, CANT1, SEMA3E, ATP2A1, IKBKB, BAD, CNOT8, MAD2L1, NDUFB2, IDUA, FH, ASXL1, SLC25A23, ASCL1, LOXL3, DYRK1A, TICAM1, IL1B, KIAA0753, SLC39A14, KDR, FZD9, SERPINE1, IER3IP1, SMARCA5, PPIB, HSPD1, ALDH1A2, TRPV4, PLAA, SCNN1B, DDB1, FASLG, C1R, SLC25A31, PTRH2, COL1A2, RARB, LCN2, TCF3, PPOX, PPP1CC, PINK1, LXN, MANEA, DYRK2, GATAD1, NEDD4, KISS1R, HMGB1, SATB2, EXOSC6, EEF1A2, PPP1R12A, TMEM33, APOA1, OR4C3, EWSR1, SIM1, RPL26, TCF4, RERE, PIK3R1, SH3BGR, ANTXR2, GAL, GTPBP3, RNF168, TBL1XR1, GRB14, RHEBL1, ESPL1, PTDSS1, PLD1, OTOP1, SPAG6, PSME2, DNAJA1, GCG, IFNGR2, AVPR1A, SQLE, COBL, PARK7, BRD4, TGFBR2, LFNG, S100A12, STAC2, MIF, IL2RA, SNRPB, TMEM88, SLC8A1, ITGAL, COL12A1, MSH3, ATP2A2, GSS, HSP90AB1, INHBB, CAD, JUP, CTNNB1, CASP8, NODAL, P2RX7, EPS8, RPS6KA3, INCENP, VAMP2, BCL6, SLC30A7, NKX3-1, PDE4C, LRFN3, PER2, FADS1, SUV39H2, ASAH1, EFNB1, SMOC1, COL18A1, AIPL1, PTPN9, PPT2, FGL1, DCTN3, CHST7, LIN7B, CCL3L1, APCS, GLRX5, SLC12A2, GBP1, SORL1, BID, CASP4, CYBA, ANTXR1, YTHDF1, PENK, SMAD4, MRPL39, MYOD1, ACTN2, GRIN2B, SLC25A22, GAMT, GSK3A, ERRFI1, CPT1B, MMP25, CLCN4, KCNK10, ATG10, SPATA13, LEF1, TCP10L, SLC38A2, PPFIA1, PTCH2, KCNJ10, CCL20, RAE1, ULK1, SMAD3, HTRA2, GPHRA, NTNG1, NDFIP1, PTPRC, PDGFC, ATP7A, ARF4, LGALS3, NR0B1, GTSE1, ADCY8, PTPRF, FAM3A, ESR2, PLCB3, NEFL, SCN1B, DEFB1, AIP, SMAD7, TMEM63A, OR5B21, SLC2A9, ANKRD17, DNM2, FHL2, NF1, APOM, MCF2, SMARCD2, HOXD8, PSMD8, POLR2J, DNAAF11, IL15, ANKH, EEF2, ALG8, ABHD3, COX15, NTRK2, EN1, NBN, MRPS26, PHKA2, OXCT1, PCNA, CBL, SCYL1, PAIP2, UBB, MYH10, EGLN1, TRAF6, PAG1, SMO, PTPRN2, UPF3B, FES, SPTBN2, CD207, PAF1, CR1, GRIA3, CSDE1, SNX12, SHMT2, DCPS, PSEN1, HAGH, ZBTB16, TUBB, DDX3X, ERCC3, SEMA4G, SUPT6H, KLHL22, EIF4G1, TRIO, YOD1, CASQ1, CDK5R1, COL7A1, FANCL, PACSIN1, SPATA6, MKS1, PRKCE, GNAT1, ITGA7, ACSL4, COQ7, MITF, PPM1D, HEXB, GAK, TBC1D7, TRIM26, OFD1, FOXC2, PSME4, DMBT1, ENDOG, COX5A, MRPS25, EIF4EBP1, CD40LG, ZDHHC21, CAMK2D, NDST4, DHX29, GLDC, EHD2, MAGOH, SLC26A5, RPA1, NDUFS8, HS2ST1, IFI27, PXN, YTHDC2, DNASE1, IL12A, AHSG, TRAF7, HSPB1, TBCE, MTHFR, GATA3, GALT, MFNG, MYH9, SCO2, ARL2BP, KMO, NGLY1, COMMD1, CLASP1, MAP2K5, DCP2, SERPINF1, GMPPA, SLC43A1, IL6, UGT2B4, WASL, TNFSF4, DYM, SORD, PSMA5, SUMO4, NR4A2, AGTR2, NDE1, CHRNA2, YY1, SLC3A1, STXBP2, GBP3, RAP2C, STARD8, WFS1, DYNC1H1, GAS1, PYGO1, MEF2A, PTN, ADRB2, MRPL18, LYN, PPM1F, TBC1D10C, IGF1, CRTC1, NGFR, ODF2, RDH11, BSCL2, GUSB, GP1BB, JUND, CPT2, IFI16, ABCG8, CORO1A, PPARG, CPLX1, OAS3, MYCBP2, HMGCS1, BIRC5, TRIM67, PLCB1, ZNF658, BCL11B, KCTD7, PNPT1, TNF, POLR2D, GSTK1, TPT1, GIT1, GGA1, PHGDH, TCF20, IL6ST, MUTYH, CLEC4G, SLC7A3, CCL21, OAS1, HES5, GRIK2, DDAH2, PAX4, PDE4B, PON2, CTSH, SERPINA11, CD3G, SUCLG1, PLP1, FOXP1, GATM, MYO5A, USP36, FFAR2, SMURF1, HSPG2, SERPIND1, KCNB1, BARX2, TYROBP, GHSR, ADORA1, MAP1A, ITPK1, CDC42, FANCE, SEC24D, ME1, SFTPD, SLC5A8, EPX, TACSTD2, TYMS, AP4E1, SYNJ2BP, ACD, SFRP1, KRTAP12-4, XPO5, GLI1, G0S2, GSN, DNAH1, FBXO4, CCNB1, CDH23, ABCA4, DBI, MARK2, NUPR1, IRGM, MYC, DHX36, HMOX1, GOPC, PRKCG, CTNND1, PDK1, CCND1, TMLHE, RARRES2, TBL2, PRKG1, NONO, PSMB3, CEACAM1, PBK, RNF4, YEATS2, PRKCH, ALK, SPRR4, KRAS, DIAPH1, KLC2, GATA1, EDN1, RND2, IDH1, CDC50B, EVC, PYCR2, MYCN, CNIH2, SRGAP2, RAB2B, CAT, FGA, ALDH5A1, TBX3, FUS, DMXL2, METTL2B, GLB1, CCL2, AP3B2, PRX, ERN1, EXOC2, PTBP1, KRT6A, CALB1, RAD54L, PCSK4, ARMC5, SLC39A10, DDOST, TATDN2, KIF3B, IDH2, SMARCAL1, CASP10, WWC1, CD2AP, SAFB, CLEC7A, OPA1, ECE1, UBLCP1, KCNJ2, CLEC4D, CCL19, IRF2BP2, SSX2IP, PTK2B, TSC1, MYL4, RUFY3, GLUD1, MUC20, MYD88, TSPO, GOT1, CPS1, NTRK1, NIPBL, NPTN, SLC7A8, SUOX, SMAD1, COL11A1, BTNL9, THOC3, CEP290, SIRT2, GABARAPL1, ALDH7A1, ZFYVE27, PFN1, ATXN3, KLF4, MACF1, FOXP3, STXBP4, CLDN19, CHST10, EPHB2, COX4I2, FANCF, PRKACB, PGAP1, DOCK5, DHRS3, PATZ1, TRIM68, RPL29, ERCC8, CNTN4, HCRT, CRH, DNAJB2, MMP3, GNAI2, ZIC2, SLC7A7, MYB, CCBE1, SNRPG, HDGF, IQGAP1, CDK5RAP3, CCR7, JAK3, DHODH, CFAP418, RUVBL1, PRNP, PPP1CB, IFT52, PABPN1, ITGB1, CSK, MRPL50, JRK, PNPLA4, MCCC1, FTL, RDH8, ACVR1, FBXW11, NUB1, COL4A3, PHOX2B, ASMT, MYOG, NAGA, RFC2, LRRC8A, DKK3, GATA4, CYP4A11, NPM1, BLOC1S1, FGR, BPY2B, KHSRP, F2RL1, PARD6A, PIK3C2A, U2AF2, DOCK7, SPAG9, RIPK4, CCDC8, SP1, OR51E2, TULP3, NSUN5, SAMHD1, DNASE1L3, SNTA1, SNAP29, DPEP1, RAC3, CSTF1, TPM1, ODC1, DOCK2, WNK1, SDHC, EPS8L3, ING2, NOTCH1, MSH6, STOML2, ENG, NF2, HIP1R, GNAT2, PIGN, TBC1D10B, GTF2H5, ALOX15B, VCP, ZFYVE26, PLOD1, PROS1, CCDC47, PEX1, CCDC66, CSPP1, CD81, CACNG8, FAT4, TNRC6B, ST3GAL4, GATA2, SATB1, SYMPK, GNMT, SDHB, PLXND1, SEMA4A, SPCS3, DDC, ISG20, SON, LRP12, STS, CD55, ZNF503, ITGA3, GTF2I, AIFM1, VCPIP1, RBM15, SF3A2, PLD3, LDHAL6A, CD59, PITX2, ALDOB, DNAH17, ZDHHC22, EFHC2, SFXN4, RAP1A, SIGLEC8, PSEN2, PLA2G6, COPS7B, RRAS2, THUMPD1, SHH, UBE3B, CARHSP1, PLVAP, ATG5, PIK3CD, ATP6AP2, GDNF, SSH3, HEY1, MFAP5, ARX, RAD51C, KIF22, STXBP5, P2RX4, HOOK1, SLC9A6, ICOSLG, LIG4, LGMN, SKI, RPS20, PIGL, PRKD2, ARV1, PANK2, NRP1, GCNT2, FBLIM1, FGF2, KRTAP19-7, BAK1, AP1M1, PEX3, KCNE3, F8, NSUN2, PTGS1, CMKLR2, DCX, TTLL5, POLK, SLC39A12, ZC3H12A, MYH3, CSNK1A1, IFNA14, LMX1B, MYO7A, USP7, IMPG2, HMGB2, TICAM2, NDUFB10, CDADC1, F2R, FGF13, BARD1, TLR3, BACE2, PDIA3, GRK1, LAMA3, VPS52, DLG3, PLEKHM1, POMGNT1, MAPK3, AAAS, KCNE1, INS, HPS6, UBE2A, CYP2C8, RPL17, ANXA2, BIRC2, UBE2N, G6PC1, LCMT1, SLC37A4, MAPRE2, CHAT, DRC4, SKIC2, TXN2, LRP1, FOLR3, HMGA2, ATXN2, F5, ATRN, SOX18, CDKN1C, TUBB3, ANXA3, TLR8, DOC2B, MAP2K1, PKD2, CENPE, XRCC2, PHF19, PELP1, NPPC, TNFAIP3, DVL3, SLC26A2, SLC30A1, CACYBP, ABCA1, RHBDL3, LRP6, TNNI3, KCNQ3, ABL1, GPR35, SLC2A4, MMP23B, SPAST, TLR4, EPHA4, GGCX, CACNG4, ALAS2, PSMD12, GREM1, NPHP3, KRTAP26-1, MAG, SOS2, ATP13A2, JPH3, HIPK2, ALDH18A1, SH3RF2, LPP, SLC7A10, RASGRP1, ADD3, RB1, PCBD2, CTBP1, AEBP1, CTSK, LARP1, DCUN1D2, ZMPSTE24, PLEK, ANKRD11, CRADD, CLSTN1, TCF12, CX3CR1, DUSP2, ELN, CASP3, RPL13A, TOMM20, AGXT, FBXW5, DBNL, OTUD6B, ENPP1, PHEX, SKIC8, SPOP, MINK1, PPP1R3E, GBF1, MECP2, ITM2B, SPHK1, LSM11, SLC25A24, DEGS1, WAS, GABRB3, DCXR, PTEN, RNASE3, PSMB10, RIPK1, AQR, ANG, SQSTM1, AKT2, MAP3K7, OTUD4, KCNK9, PITX1, ATP6V0C, SOX4, CDC42EP4, NUP62, HEG1, ATP1B3, PTGER4, ARG1, MYLK, GPS2, DLG4, TERF2IP, EPHA3, SLC45A1, DPAGT1, CYBB, SLC6A6, HLA-DQA2, NOS1, ANXA1, SRY, FZD5, CAPNS1, DLL1, FBN2, MRPL22, TEK, NDUFA3, CDC6, MOXD1, NCF4, AURKA, RBM10, MAFB, APOC4, DLD, AURKB, EXPH5, ALAS1, XRCC5, TRRAP, TAF1, FXR1, STAR, NOVA2, IFI35, HADHB, RPL15, CREBBP, WRN, GRN, SSBP1, NDUFS3, FZD2, TRIP4, UGT8, POMT1, TRPM4, CALM2, RIN2, ISL1, TNFRSF10B, MED25, RRAS, CHMP2B, EIF4B, HESX1, JAK1, ETFA, CALM3, CRY1, PRKCZ, SYNE1, INPP5D, IL6R, SELE, IQSEC2, TTYH3, COMMD6, SLC1A2, PIP5K1C, CD209, CDKL3, ST14, CD36, DLAT, BRAF, NTHL1, ATP6V1B2, VEGFB, PCCB, LAMP2, RPL31, GFM2, U2AF1, ASXL2, SAMD9L, RNF38, SYNGR1, GLS, EMP2, SIRT6, KIF5B, RPL7, NARS2, MCOLN2, SMPD2, AGRN, KCNN2, TMEM79, ATF5, AXIN2, PFKFB2, HERC2, MYH11, CLCN5, DND1, NPHS2, LGALS14, SDCBP, PRPH, MLH3, DUT, CFHR1, BSND, ATP11C, NTSR1, FLNA, UBE3A, OXSR1, ATP7B, E4F1, DHX9, KCND3, EIF5A2, PPAT, MKKS, FANCC, ERCC5, DNMT3B, EPB42, AKT3, MAPRE1, DMD, KPNB1, LRRC40, PPP1R16B, ETV5, TAT, SYK, STAC3, GUCY2D, ZCCHC9, SDC1, CDC73, USP14, RPS6KB2, CD244, GNB1, GMNN, BCL2, WDR73, COL4A1, TMIGD2, CD79B, WNT1, AMIGO2, RTN2, IL10RA, VHL, CSE1L, NCOA7, CAV3, PPP1R15B, AQP1, KCNK4, CYP8B1, RNASEH1, CIC, CLIC5, NHLRC2, MAB21L1, CHRNA9, SPTB, NAT10, CD74, OPN3, STAG1, AFF4, TBX20, CDA, PAX8, GSK3B, GFI1B, HLA-G, NDUFA1, NXN, LIPT1, OGG1, PDGFRA, FOXJ1, SYT7, FANCG, PDSS2, DSC2, S100A9, HADHA, POLR2K, NDUFAF1, LMNA, NFKB2, EXT1, BAX, ARG2, ERCC1, CUL5, WWOX, RAP2B, ADAM17, MYO1B, NUP88, ERBB2, LDB2, TAF1L, CNIH3, OXA1L, ALMS1, NOG, SMARCC2, FAAH, EGFR, IL1RN, PGA3, SSH1, CSHL1, BAP1, AFAP1L2, CHRNA3, APP, ZFYVE1, SULF2, NUP205, HPRT1, SETBP1, CHN1, ANK1, CTNNA1, B3GAT3, CD3E, WNT10B, ADPRH, VPS35, B4GALT7, PML, MED12, MCM3, MBTPS1, ATRX, CYP2W1, SLC20A2, PTPRS, OR1L4, MEFV, PPARA, VAMP8, PFDN2, TCN2, EPHB3, MATK, WIPI1, LAMB2, CCL3, MAP1B, RAB11FIP3, PCBD1, GORASP1, NCBP1, HSF1, ALAD, CPD, SPTAN1, CRNKL1, MCM10, HAO2, DNAI2, ASH1L, OR1J4, EPB41L5, PIGW, DCLRE1C, COL5A1, MRPS22, FABP5, MFGE8, BRD7, ASTE1, CSNK1D, VEGFA, DDI2, SRC, IL31RA, GSTP1, FAM111A, FLT4, ANK3, MLH1, NAPA, TRAK1, ALPL, GFPT1, TRIM37, PRKCD, CYP11B2, TLR1, GDF7, POLM, NEDD4L, FOXB1, RAD51, TLR7, MAPK15, ZBTB7B, PEX19, MYO1C

Column: 12920_2022_1306_MOESM3_ESM.xlsx-GO_gene_sets_used_in_the_GSEA-Unnamed_57
Caption: Additional file 3. GO and KEGG gene sets used in the GSEA
Genes (2016): NECAP1, HLA-DMB, EIF4G1, TANC1, ABCA1, NODAL, CNOT12, HELB, NEDD4, CSPP1, NUDT18, FCGRT, BCOR, CASP10, NFIA, DOC2B, TBK1, FBL, APBA2, SPTA1, POLB, UBAP2, B2M, SLC7A9, SH3GLB1, ARRB1, LUC7L2, SEMA4C, SGCZ, AHDC1, GALT, EPHB2, LTF, CBS, DHCR7, IQSEC2, TERF2, DDX3Y, SRC, ITPR3, ANK1, CACNA2D3, GNAI3, ACVR1, GNAI2, ALOX15, IL18, BRCA1, P2RX4, LARP1, GRIN2A, TFAP2A, CALM2, PRKAG2, GPX1, SLC17A7, APH1A, HSPA1L, NXT1, SUCLG2, SIPA1L1, ENTPD5, NOG, LGMN, AKAP8L, HNMT, PDZK1, IBTK, PARP10, GALNT8, CACNA1B, IL6R, EXTL3, PIP5KL1, EZH2, ETNK2, EHD4, DNAJA3, ARG2, GBA2, CAMK1D, DOCK8, FIS1, SASS6, WDR4, ALK, TFG, ZNF541, TPR, PIPOX, GBA1, CD79A, KIF22, ANKH, KLF4, HPD, ME2, THOC5, EPN1, CUTC, MAN1B1, CTSK, STXBP2, SFRP2, SLC16A13, SLC25A28, COX15, DLD, FOXRED1, BACE2, LAG3, MSH3, INPPL1, ARL2, CPM, TBP, DACT1, CD14, EIF2S1, PTPRN, FUCA2, LBR, SPINK6, LIMK1, POLR2L, ACOT1, STEAP3, PIK3R2, SDCBP, SLC43A1, NTNG1, TNPO3, UBE3A, ETV3, REN, ATP6V0A2, IL4I1, MYO1F, AGTR2, MYH11, FGD4, TRPC4AP, FOXF2, MLH3, AFF2, TNFRSF10A, TSEN54, IL10, PSMD11, YIPF1, KPNA1, ABL1, TNNI3, NCBP1, RPL7A, PAN3, SNX14, NAGS, TBX21, CD99L2, ITM2A, SOS2, B3GALNT2, WDR36, MAF, MBTPS1, HLCS, ZDHHC3, ALG2, SLC9A7, TAPBP, KCNAB1, IARS2, IKBKG, SOX4, PRIM1, BRMS1, CREBBP, LYST, RRM1, DDX49, SMO, PEX26, RPL18, LHX4, ADRB2, IDH1, HLA-DQB1, PTGDS, CPLX1, COBL, ANXA1, RAB11FIP2, PALLD, RAE1, HMGB2, TYSND1, NCF2, SLC4A1, SELE, PAQR7, UBE2D2, ZNF431, DACT2, CCL21, GBE1, CAB39L, SCAP, XRN1, PTPN23, KCNS2, RSPO2, CASK, LZTS2, RUNX2, GCNT2, SYT8, THADA, CAST, DNAJC15, DNASE1L3, ASNSD1, PRSS8, CLN3, STK11, MEF2A, ERCC3, DRD3, SH3TC2, ADAMTSL2, CADPS, RET, MBTD1, IMPDH1, NDEL1, PDGFC, SYNJ1, SESN2, MRPS24, IRAK1, WDR45, NUP43, SLC7A7, WNK2, TGFB1I1, CDCA5, HUS1B, NTRK2, NEK7, MMP21, ASTL, DHX29, PRMT7, LRPAP1, PHPT1, INS, PTK2B, ERCC2, DVL1, PML, HRAS, SYNE1, NAV3, GSTP1, PRKCE, BRAF, RPA2, MBD3, NDUFS2, RPS28, IQGAP3, KSR1, CRY2, SNAP25, ACVR1B, GPR84, PRELP, POMT1, TRPV3, VPS13D, VIP, COX7A1, TYROBP, BAG3, PKD1, MN1, MIER1, GATA4, SLC8A3, TAF11, SMARCA2, IFI16, STRC, AKT2, KCNJ2, GRIA2, TNFSF13, COLEC11, IFT140, LMAN1, SCARB1, EDAR, PAQR3, PLD1, GAS1, NFKB1, LMNA, RPS27A, TAF9, RORA, DBNL, TRAF6, USP8, SNCA, EME1, NUP62, TRRAP, HS2ST1, CDKN1B, MYOT, ATP6V1B1, UBQLN4, AK5, TRPV4, NUCB1, SHMT2, ANXA2, DYNC1I2, TMSB4X, ALS2, SMARCE1, HMGCS1, HLA-C, HMGCS2, SCARB2, KEAP1, BAP1, NCF1, NOS1, PSMD8, PIGV, MSH4, SCN9A, SSR4, TTLL12, HTR2A, PTGS2, SEC61A1, DSG4, ITGA5, OFD1, ARFIP2, INPP5F, AXIN2, TTLL5, SLC1A3, PAF1, VPS37C, CWF19L2, HSPD1, PES1, DDX23, NPPC, DSCAM, TFRC, GFRA1, TBL2, HPS5, MRPL16, LRP8, DVL2, RAD52, RASAL1, PRKACB, GNA11, CFL2, GCH1, APCS, OXTR, PNPT1, SAR1B, VPS18, DNAJB5, NUP88, OR4S1, XRCC2, TEK, TTC7B, IL7, SCRN2, MEIS1, VPS33B, TUBB3, LMO3, PYCR2, GRN, DBN1, IFT57, GATAD1, PPP1R3F, BLOC1S2, RPS24, TRPV2, NF2, LMOD3, FXR2, GPRASP3, HACE1, PLK1, SLC35A1, FBXO43, CLDN9, TMEM107, LRP1, NEB, IFT52, ARID4A, FGF6, MUSK, PLA2G2A, CFAP418, CHM, CLCN5, SULT2B1, SH3BP1, FURIN, CHRNG, ACOX3, SUPT4H1, VCAM1, ST3GAL1, RAB21, GALC, ZC3H8, ATP1A1, KRT18, TNFAIP8, SOX8, RPS26, PRTN3, PPHLN1, RP2, SLAMF8, C3AR1, MAX, LSAMP, HLA-F, TSG101, FOXJ1, SETBP1, KLRC4, ADAM17, PSMD10, NPM1, SULT1B1, TBX22, DTL, PLAA, ZNF580, HLA-DPA1, GATA3, PTK2, ALMS1, ACTL6A, CABP7, PTN, TGFBR1, IL1B, ENSA, DDX6, HLA-DRB1, PDSS2, CRKL, RARRES2, VGF, FKBP4, SDHD, ADAM19, GPI, PTPRA, SH3BGRL, COX5A, PSMD3, SCYL1, NOVA1, CTNNB1, YWHAH, TREM2, ERBB4, HBEGF, DR1, AHI1, SLC15A1, NDUFA12, ZFYVE27, ZBP1, AIRE, MAB21L1, ASXL1, NRG1, KRTAP5-9, OXR1, ANAPC1, MEN1, NEK2, IGLL1, KPNA6, NCK2, FANCF, ROM1, SIRT1, DYSF, FANCC, TTR, MTR, ASRGL1, MARK4, GCM1, EHD2, JUP, IGFBP1, POLG2, TRIM68, SMOC1, ANGPTL4, NME1, NEUROG1, MMP14, SCO1, CSNK1D, SH3RF2, GRIK2, HES3, SIX3, DYRK1A, PTGS1, ALDOB, LILRA5, SERPIND1, METTL3, RHOT2, MERTK, SKIC2, OGG1, IL23A, CD36, NDUFA3, MOGAT2, SLC16A12, ITM2B, MAP2K2, ATP1A3, BCL2, SLC44A1, P2RY6, CBR4, ESPL1, BCL2L1, HMGCL, PACSIN1, MGRN1, UGT2B7, SKI, CRYBB2, GMPR2, DYNC1H1, FYN, AKT1, RBM8A, EPHA3, ZNF609, TTLL3, ACRBP, ATP2A2, PRKACA, CLSTN3, NDUFV2, PASK, ADAMTS10, PPP1R9B, PRKAR2B, MAPK15, SGPL1, PEX1, UBE2T, GDPD3, TTYH2, CYBB, CTNNBIP1, GSK3B, MYSM1, AVP, CROCC, GATAD2B, PIGL, MYO1C, DEAF1, SMTN, MIF, OTUD6B, SIRT2, TGFA, GMNN, PLCB4, GP2, SIRT7, ULBP1, RICTOR, DUSP22, OTP, PPP3CA, IL22RA1, ZDHHC18, HSPG2, TP53INP2, KIF5A, GPR161, MRPL37, PRKAR1A, MEF2C, DLST, PRICKLE2, NUP107, MCM8, NXF3, FGF2, EIF4E, KCNK9, TRIM37, ARF6, WDR33, HAVCR2, SMAD4, PRKCA, ALDH1A2, ALOX5, XBP1, CUBN, TSPYL1, CA2, RPLP0, MCTP1, IFI27, ATP2B4, GAS6, MEFV, FREM2, SLC7A8, APAF1, SIM1, JUN, GSK3A, DOCK6, PELI1, P4HB, COX6A1, TPM2, SFRP1, GPR35, TPM3, ATP2B1, RFC4, PDC, CTR9, DCTN1, CSNK2A2, SLC25A11, CDK5RAP2, RAB1A, LMO4, PDHA1, MARK2, EVI2B, EDN1, FBXO38, PRDM14, PEX11B, CUL7, SLBP, CYP3A5, TRAIP, VAC14, TAL1, PARP16, SLCO1B1, PIGW, CLN6, IFNG, B4GALT3, C12orf57, SERGEF, GABRA2, BARD1, IK, BMPR1A, PPP1R12A, CCDC8, BRCA2, CREB3L1, TRIP13, VCP, SLC5A3, GRAMD1C, BAIAP2L2, DCUN1D3, CRIPT, TLN1, CCL3L1, IL4, ARF1, TRIM24, NOTCH1, HSP90AB1, GREM1, PPP1CA, XRCC6, GNAQ, FABP4, DAG1, DGUOK, ATP6V0C, NIPBL, SLC9A3, ANKRD13D, PABPC1, ARAF, PRKACG, MAP2K1, FBXO31, BLM, KRT16, EFHC1, FABP5, TCEA1, OPTN, EXT2, ATG3, RPL5, PPP2R5A, KLF15, RYR1, THBS1, GAMT, TBCE, PCCA, SLC35D3, PAK1, OPA3, NPHP1, PRDM9, GGPS1, DONSON, ITGB8, RAB5A, MYO7A, MDM2, KNTC1, EFNB1, CPAP, B4GALT1, CTLA4, ALG9, PCSK9, WNT7B, GFM2, FKRP, RPUSD2, FCGR2B, MASP1, NPR2, DRC4, PIK3C2A, CMTM8, NRAS, PTEN, EHHADH, AIPL1, CHRNA3, MKI67, LIG4, GPC4, CD38, NPHP4, SYT11, GCM2, TRAPPC4, LGALS3, SLC3A2, HSPA14, KIF1B, SLC19A1, COL11A1, TGIF1, MYH3, GNGT1, PANK1, NDUFB10, HMX2, SIX4, DIAPH2, ITPKB, MAP1LC3A, NSDHL, GAP43, SHOX2, ADAR, FANCM, ATF6, PITPNM1, OAS2, CASP1, ATP1A4, ITGA2B, TMTC3, KCNS1, GOLPH3, PRDM1, THAP1, PLCB2, TWIST1, TAF5, DLG3, CDC50A, SLC6A7, CXCL12, CNKSR2, PDE6D, ADRA2C, HOXD9, GNAS, GOSR2, ZC3H12A, NR1D1, BLOC1S3, SUSD2, CXXC1, TMEM67, SULT1A2, WDFY3, BNC1, ATP7A, FXN, SLC15A4, FRG1, INPP5B, RASA3, PPP1CB, PEX7, BMF, EIF4EBP2, RAD51, CRLF3, SLC34A3, DUSP19, FANCB, GP1BB, RPL31, CDC14C, AURKA, BIN1, OR2T6, OBSL1, TTN, CRTAM, SMPD3, SDHC, LIN7A, SMARCB1, SLC39A1, OVOL2, S100A11, MAPK14, PPP1CC, CDC6, OTUB2, FLT3, INPP5D, CST7, POLR3H, PSMB4, BMP6, PHF6, PECR, DYNC2H1, SYT12, FGF13, RAB34, USP9Y, PIN1, DDHD2, HLA-DPB1, KLRK1, FLNA, PKD2, FDPS, LAMB2, SAR1A, DVL3, TIPE3, ABHD3, CP, GFPT2, RNF6, DSC2, JAK2, GABRB3, OR9A2, PLN, SMG6, RPL39, POLR1D, NAGLU, ING2, NFE2L2, ATP2B3, CYP2U1, PEX6, P4HA1, MSC, SMU1, BCKDHB, PMM2, LYN, TNNT3, CRTC1, WNT11, EGFR, EP300, RP9, SLC30A8, PPP2R3C, GYG1, CLEC7A, KDR, PLA2G4C, TSPAN33, IL2RB, SERPINB7, DIP2A, INHBB, PTRH2, IQGAP1, SLC2A1, SREBF1, PLA2G7, NDOR1, TBC1D20, ULK3, DPY19L1, PSMD9, PLVAP, AP3D1, KIF14, PRRT1, ATG12, CSK, G6PC1, CCND1, TLR3, FKBP1B, JAM3, IL12A, PSMD6, NOTCH2, PINK1, KRAS, TRIM2, EEF1A2, CELSR2, NSUN4, RPA4, NFAM1, CSNK2A1, SYNE2, MECP2, CD200, NPC1, SLC44A4, CNOT1, CCDC47, EIF4H, PLA2G12A, PLK4, CXXC4, ANKRD11, RAPSN, MNS1, TKTL1, OR4D6, PTPN22, HSPA5, CRB2, FBN1, CARD8, IGFBP5, DHX37, PSMD13, TLR1, GRAMD1A, ENO3, TNFRSF4, IL2RA, LOXL3, TSC1, AGPS, EFEMP2, CNOT6, MED12, SORL1, IFNA16, TRIM36, NDUFA1, TRPC4, LGALS9, ARK2C, POLD2, HSD11B1, APBB1IP, GNG12, NUMA1, PEX16, CLTCL1, AQR, PRICKLE1, NOTCH4, ARRB2, AP3M1, JPH4, ERCC5, CPS1, GHRL, OR4C3, PNPLA8, LONP2, SNTA1, DTX3L, FER, HFM1, SLC8A2, DLAT, SMG1, ABCA13, CTSD, HBG2, MAK, GOT2, PUM2, SLC6A1, SIX5, MAP3K7, WRN, MRPS21, HMGB3, PTDSS1, PPP1R3D, ZMYND10, QKI, RPS19, GLG1, ARNT, TNFRSF21, TNKS, WDR19, ATR, TGFB1, SLC22A5, USP7, PDK2, IMPACT, SI, EMILIN2, CHN1, TNFSF15, HTRA4, AARSD1, SEH1L, FCGR1A, CAV1, SLCO2A1, ADAMTS13, TP53BP1, OTUD5, MOV10, DCX, PKP1, KCNAB2, TGFBR2, PTPN6, EHMT1, GATA5, PTPN11, AFG3L2, MAP1A, TSPO, NUAK1, KIAA0753, PIGN, MCTP2, SLC12A8, MBTPS2, HIF1A, JMJD1C, MITF, TGDS, RELA, SDF4, FZD5, GRB2, MDM4, HADHB, NEFH, CALB1, ATP8B1, HPGD, ITGA3, HERC2, NSUN2, CIRBP, HSPB6, LRTM1, HOXA7, PFDN4, TBX19, HEXIM2, P2RX3, BCAS3, NDUFB3, YOD1, CYP27A1, IDI1, MSN, SLC25A30, KCNJ10, USP9X, KIT, CLIP1, MAN2B1, BCR, SERPINE2, ACOT12, NAGA, FBXL19, PIK3CA, CNR1, HINT1, VEGFA, MAPKAPK2, NUPR1, HSPA1B, AQP3, NLGN2, FLCN, GSS, IRGM, ATXN2, CRYM, DOC2A, SYK, AHCTF1, COMMD1, FAH, ST3GAL3, PDE6G, SPTBN1, CYP1A2, BUB1, RB1, HPX, CTBP1, CHD8, LRP5, RPS3, KIF20A, BTLA, CLDN1, CDT1, TBC1D24, PSEN1, TRAF7, SDHA, TINF2, GPX4, FGD2, HCCS, DNAI2, RELN, KCNG1, DHFR, PRPSAP2, CYB5A, SMARCAL1, ABCA5, SPHK2, CLCNKB, INSR, SESN1, DLL1, OAZ1, SWAP70, PSMA6, DLG4, HESX1, IFT172, PARN, ENG, POMGNT1, ARHGEF5, IKZF3, MORC1, ICA1, WNT2, CLCF1, PFKFB2, NSD1, BAD, LMLN, RP1L1, NRBP2, RAC1, ABCB4, FBLN5, BRD7, CYP2D6, ERCC8, HIRA, MADD, NDUFA9, PANK2, CCDC62, SLC9A1, DPH2, LRP12, MGA, KLF11, NF1, LEPR, SLC38A6, PIGG, PYHIN1, SIN3A, LRP6, PDPK1, NRP1, UBE2V2, RPL22, NDUFB11, ITGA7, CYP2W1, KCNN4, AGER, RTN2, CCNF, HIP1, UBE2A, NOS3, FZD3, FCHSD1, MAG, NTHL1, SMS, EXOSC7, ATP9B, RAF1, TACR1, COL6A2, UROS, SNRPG, PRNP, PLXNA3, TMCO1, CHCHD2, VWF, CALM1, GDF5, HCRTR2, AIP, BRSK2, TACC1, PPP2CA, BCL6, BANF1, MECR, PLCG1, GUCY1A2, RAB3A, HMGA2, PLCG2, CD86, NDE1, PSMB1, GPNMB, RFXAP, PDPR, TGFB3, DPEP1, TRMT1, TPCN2, FOXP3, PIK3R4, CACYBP, HIP1R, SRD5A1, TRPS1, SLC6A4, DTX1, MC1R, TBL1XR1, BTK, ZWILCH, EMB, DNAH1, RAB41, CC2D1A, IL6ST, ITGAV, GNPTAB, TK2, NFKB2, NOC2L, MAD2L1, MYH6, ATP2A1, GATA1, POGZ, HK1, SHH, LRBA, CACNA1A, SLC38A1, MCM4, UPF2, PDE4D, TPCN1, LTA4H, AGRN, SPTB, SLC39A10, DGCR2, MAPK1, ENO1, CCNH, ELN, PIK3R1, CDK5RAP3, P2RY12, TLR2, ANAPC11, HSPB7, COL4A4, PKHD1, ETS1, DGKQ, ZNF41, UPF3B, DKK1, COQ2, HYCC1, PSMD12, AP2A2, EDEM3, FKBP6, POMT2, EEF2, OR2M4, ARG1, SHOC2, PPP2R5D, DDI2, LMX1B, CSPG4, CSTA, CNOT6L, SPACA1, STXBP4, LIMS2, CTNNA1, RREB1, ETV6, OSTM1, ABCB7, RALA, SON, CHEK2, SRI, NTNG2, IMPA2, ACTN2, CDH1, OSBPL3, ADNP, MTCP1, NTRK1, ATRX, CHODL, DOCK11, ABCD4, COX8A, PDGFRB, PTPRS, USP30, APOA2, EGF, PDE3A, GTSE1, CAV2, EMD, PAK3, NKX6-3, DARS2, ERCC6, VEPH1, COL22A1, ITGB7, PEPD, COPZ2, UBE2B, OR56B4, PRF1, TDRD9, MR1, CSF1R, PLA2G6, PAFAH1B1, EPB41L2, GUCA1A, GPD1L, PSMB7, MAP3K5, CDC37L1, CSTF2, KCNK4, PHEX, CD300A, ATN1, PLK3, EBP, CD79B, NNT, OAT, SYTL4, PARK7, CHAT, PCCB, ATP6V1A, SPAG9, PRKAG3, MSH6, CD44, HGF, ADIPOQ, PCBD1, SLIT2, SYTL2, CALR, SLC2A9, SURF1, SCN3A, RAP1A, MAP2K7, MUC5B, ZBTB7A, POLRMT, MAFF, GPS2, CYC1, PNPLA2, TREX1, PFDN5, CD3G, KIF3B, MTA2, EIF2S3, RBP1, GTF2H4, CYLD, GOPC, FZD7, ADD1, LRRC8E, IGFBP4, KRTCAP2, SNAP23, MAFB, XPR1, LAPTM5, CAPG, PRDM5, CFHR1, CDH2, IL16, SLC20A2, AQP2, WNT1, CACNG5, DPYD, BRF1, TOP2A, HFE, CNOT2, PYGB, DMD, RBBP8, UBQLN2, KIF11, HSD11B2, EPAS1, USP13, FNTA, PSMA3, SMAD3, MRPL14, MAPT, STOM, HLA-DRB3, SCFD1, DHODH, IL17RD, ARID1A, FAT4, CRADD, HEY1, EPHA4, RPS7, UCP1, FPR1, MYD88, NDUFB8, PPARA, DDB2, FGFR3, GAS2L2, DGAT2, TNNT2, PRPF31, CORO1C, DHCR24, PERP, ICAM1, KRTAP20-2, JAK3, PSME4, IL1RN, NONO, PLA2G3, SNRPN, POLR2I, BMP2, ERCC1, ATXN1, ZBTB1, PLA2G10, TARDBP, TFAM, KCNJ5, BUB1B, MAZ, POLR2G, BCORL1, LMOD1, FANCE, GAB1, G6PC3, TMOD3, OCRL, SSTR2, FBN2, PHKA2, SLC45A4, GABRA4, GNGT2, SPTBN2, CLSTN1, HYAL2, KIF4A, RYR2, IDUA, AMPD3, ILK, NGLY1, HDAC8, NEDD4L, PIK3CG, ZNF148, MMP8, RAPGEF1, PPP5C, F2RL3, SRF, TCIRG1, DFFA, IDH2, EXOSC3, SET, KHSRP, MTO1, IRF1, NEUROD2, ITGA2, SOX10, MSX2, PLA2G4A, TLR4, PSMC1, IRF6, TMEM70, AURKAIP1, HBA2, RPS29, CEP57, CPT2, RNASE6, ATP13A2, POLR1B, TGFBR3, SPRED3, KIF13A, PURA, NEK9, RASGRP1, MTM1, XRCC5, BBS7, MMAA, F7, GABRA5, DERL1, AKR1D1, ERCC4, CRELD1, ANGPT1, THBS4, GPR137B, ELL, FAM3A, ITPR1, DERA, PPP2R1A, HMBOX1, KIFAP3, HSP90AA1, HLA-B, KCNA1, VSIG1, ANKFY1, IL1R1, HEMK2, FASN, ARHGEF18, WNK1, EGLN1, ADRA2A, DKC1, VAMP3, UNC13D, LSM14A, SOD1, TMEM38B, ATIC, SCRT2, AFTPH, DMPK, AZU1, TRIP11, LMBRD1, LRRC8C, LDHA, GNAZ, RFC2, ATM, PGAP1, ATP8A2, PEX13, MYOD1, PARD3B, RPL37A, RNASE4, PDE6A, SNRPB, COL6A3, ATP6V1C1, CRHBP, BID, PRKAA1, PPP3CB, ANG, FCER1G, RYBP, HDAC1, CDC42, TICAM2, LPIN1, REST, SAA1, MED25, GPC3, TSNARE1, THRA, TBC1D15, ZMPSTE24, LAMB3, AGPAT2, CALM3, SPAST, TOR1A, PAX7, CX3CR1, FZD2, TCF20, DUSP1, CASP5, PSMB9, LDB3, FABP1, ALG12, EGR1, CD34, CNOT3, ABCB10, GPT, EPGN, POLR2K, GPR143, FRAS1, EPM2AIP1, NUDT19, SEC63, NUP85, BAX, FADS6, CREB1, GNL3, COG4, CCL28, DDX5, SLC2A5, MAPKAPK5, ZFP36L1, CCL4, CCL8, HEY2, CHSY1, CUL4B, ITGB3, SLC26A6, EPHA1, PLA2G2E, PROK2, TRIP12, NRCAM, COPA, LSS, PPARD, PROS1, DUSP16, KCNJ9, FXYD1, ZBTB7B, YWHAE, NUP98, DNAJB2, OSGEP, BMPR2, TNFSF8, ACACA, XRCC1, APC, RPL26, STAT3, KLHL7, HAS3, EEF1D, RAB18, TEKT1, TIMM13, FGFR4, ACTN1, SOX18, PLXNB2, ELAVL1, UNC5B, DNAJB6, GUSB, CHD7, ACSS1, GLB1, MAPK7, CEACAM1, WFDC10B, RIGI, SF3B5, YIPF2, PTPN12, RETN, LEP, PRKCD, SLC25A3, DNMT3B, EPB41L5, CD74, PARP9, SERPINE1, AJAP1, AMOTL1, COX4I2, EPS8L1, GSN, PITX1, CXCL11, SCNN1B, CDKL5, APP, CHMP2B, SAP30, TMEM126B, DSP, VPS13B, ITGB1BP1, ZNF675, SCN5A, NEFM, XYLT1, WNT10B, CD55, CEP290, STAG2, FOXP1, POT1, TMTC4, SCRIB, FGFRL1, EWSR1, DUSP6, CLPB, CFH, LTC4S, MBD5, POLR2B, CCL5, IREB2, SMAD2, SAV1, NPHS2, SMARCA4, ZNF513, CCL3L3, NFIB, PTPRR, ERBB3, MGST3, STOML3, ODAD4, DCLRE1A, EIF5, YWHAB, CDKAL1, STX8, MRPL47, APOC2, PHF1, ASAH1, PCDHA5, IGF1R, GFPT1, POMC, PTPN3, CEP55, TWIST2, CNGA3, SSRP1, SPP1, ASH1L, LDLR, FBXW11, RNF183, GTF2H5, NTRK3, NOL3, MAP1B, PER1, GSR, APOA1, BCL11B, PSMA1, DGCR8, NHERF1, EIF2AK2, APEX2, AP1G1, INPP5E, TNFSF4, MYO10, ANXA6, PDE2A, COXFA4, CACNG4, PDK3, C19orf12, EPS15L1, PSMD5, CNOT7, CBLB, SEMA3E, CTTN, PIP5K1C, CAMK2B, IL6, DDX3X, PKN2, RFX5, FASLG, MANBA, FUNDC1, ZW10, RNF14, MYOZ1, DIO3, ABCA2, NDN, FUCA1, GDF9, ANK3, ZNF335, NPHP3, DOCK1, RPS3A, MKRN3, MDH2, ZNF408, PHF2, POLA2, ACSL1, FBXW7, EVC, GFI1B, NCK1, DHX36, PAOX, PFN1, DHX38, YY1, PDGFB, PHKG2, XYLT2, TSEN34, EDA, IFT80, VPS33A, RAD51C, SLC39A8, KCNH2, DUSP3, PTK7, IRS2, LDB1, TXN, TDP1, PHGDH, POLG, DNAJC13, ZFYVE1, CDC23, BTNL2, AFF4, MRAS, MAPRE1, LIPE, MS4A1, COL17A1, SRRM2, NMI, TAP1, IER3IP1, CAND1, JAM2, BICD2, HOXD13, FZD9, MYO7B, GDF3, MTX2, SLC8A1, REEP1, TP53, DNM2, FAP, ARMC5, MAPK8IP3, PALS1, ERBB2, LPL, FRYL, ICAM2, DNAJC3, CYP19A1, LTBP3, CD28, MFAP5, MFAP1, USP44, ECT2, PPM1D, HBA1, IGF1, CNTNAP2, DCN, MTA1, VAMP2, GGT1, ACTB, CTNND1, CAV3, ST8SIA1, ALDH3B1, TTLL1, CD244, COG7
